Source: Rummagene, which extracts columns of genes from supplementary tables. Genes are given as human symbols even where the study used another organism, and not in the table's order.

Genes (17): ARHGEF10, PIK3R1, PRMT2, SOX21, TP53INP1, FOXA1, PRDM6, MAN2B2, ZNRF3, PDGFRB, MSH6, TSC1, PER3, FAM47C, ASPSCR1, WT1, PRDM16
Column: gkz911.nxml--Gene_symbol
Caption: data set was correlated with R882H specific expression changes reported by Glass et al. (20**1**)  List of potential R882H AML target genes. Gene part refers to the region of hypermethylation (P – promoter, I – Intron, EX – Exon, D – Distance) as defined in (31). CpGs: number of hypermethylated CpGs. Expression: ln2 ratio of expression level in R882H and non-R882H AML. Comment: Oncogene and TSG (Tumor suppressor gene) as listed in COSMIC Cancer gene census (52) or the indicated references. AML connection is based on Harmonizome AML gene set (53)ARHGEF10TP53INP1PER3PRDM16WT1ASPSCR1TSC1ZNRF3MSH6PIK3R1PRDM6PRMT2SOX21FOXA1FAM47CMAN2B2PDGFRB

Paper: PMC6868496
